Paper: PMC9607993
Gene lists read by software from the paper's tables and supplementary files (Rummagene). Names were converted to human gene symbols, whatever the organism studied; row order is not kept.

Column: molecules-27-07023.nxml--Points
Caption: 2 system, which also correspond to our FORS results from the mock-up emulsion transfer (**Table 3**)  Absorption maxima of the points chosen from Paolo Gioli’s original artwork obtained by FORS spectrophotometerG1G2G3G4G5G6G7G8G9
Genes (6): CLIC1, GPANK1, C6orf47, MSH5, PRB3, BAG6
